Source: Rummagene, which extracts columns of genes from supplementary tables. Genes are given as human symbols even where the study used another organism, and not in the table's order.

Genes (40): H4C11, LRRC8D, SH3TC2, OLFML2B, IGDCC4, VPS13C, USP32, HTR5A, SYNGR3, ZFHX4, MGA, DICER1, SMAD4, KRAS, KCND2, BCOR, TMEM121B, ANXA5, CASZ1, ADAM7, CA12, SLC25A37, CEACAM21, IRF2BP2, SEMA5B, ADAMTS9, LSS, ACHE, ADAMTS17, TLCD3B, KLRC4, REXO4, SH3PXD2A, PZP, MICAL2, SYNE1, MEX3B, DAB1, DHCR24, KLHL36
Column: DataSheet_1.docx-0-Gene
Caption: angiography showed a huge irregular neoplasm located at the retroperitoneum with edge intensifying ( **Supplementary Figure 1A**)  Click here for additional data file

Paper: PMC8921981
